Paper: PMC12164627
Gene lists read by software from the paper's tables and supplementary files (Rummagene). Names were converted to human gene symbols, whatever the organism studied; row order is not kept.

Column: jitc-13-6-s002.xlsx-CT_included-Target
Genes (15): CA9 CD19 CD22 CD7 CLEC12A EGFR GPRC5D KLC1 L1CAM MET MSLN PROM1 SLAMF7 TNFRSF17 TNFRSF8

Column: jitc-13-6-s004.xlsx-PC_included-Target
Genes (14): CA9 CD19 CD22 CD7 CLEC12A EGFR KLC1 L1CAM MET MSLN PROM1 SLAMF7 TNFRSF17 TNFRSF8
